Source: Rummagene, which extracts columns of genes from supplementary tables. Genes are given as human symbols even where the study used another organism, and not in the table's order.

Genes (14): ESPN, GJB2, GJB3, GSDME, ILDR1, LRTOMT, MARVELD2, MYO15A, OTOA, OTOF, SLC26A4, TECTA, TMC1, TMPRSS3
Column: 41598_2025_6744_MOESM1_ESM.xls-Supplementary_Table_S2-Supplementary_Table_S2_Variants_information_of_Targeted_next-generation_sequencing_assay

Paper: PMC12216770
